Source: Rummagene, which extracts columns of genes from supplementary tables. Genes are given as human symbols even where the study used another organism, and not in the table's order.

Genes (35): ABO ARAP2 ASTN2 CACNA1A CFDP1 FGF6 FHL5 GJA1 GPR149 HORMAD2 HTRA1 IRAG1 KCNK5 LATS1 LRP1 LRRK2 MANEAL MEF2D MRPS6 NGF ONECUT2 PALMD PHACTR1 PLCE1 PPCS PRDM16 PRRT2 SCN11A SLC24A3 SUGCT TGFBR2 TGFBR3 TRPM8 TSPAN2 WDR12
Column: 41588_2023_1538_MOESM3_ESM.xlsx-2-MIG-Unnamed_8; 41588_2023_1538_MOESM3_ESM.xlsx-3-MA-Unnamed_8; 41588_2023_1538_MOESM3_ESM.xlsx-4-MO-Unnamed_8; 41588_2023_1538_MOESM3_ESM.xlsx-5-VD-Unnamed_8; 41588_2023_1538_MOESM3_ESM.xlsx-6-BR_headaches-Unnamed_8; and 1 more
Caption: migraine, MA and MO, using datasets from Iceland (deCODE Genetics), Denmark (Copenhagen Hospital Biobank (CHB)**1**  Supplementary Tables 1–23

Genes (68): ABHD17C AMBRA1 ANKDD1B ANKRD36C ASTN2 ATP2B1 ATRIP C1orf87 CACNA1A CAMTA1 CARF CFDP1 CNNM2 DLST EHMT2 FHL5 HMOX2 HOXB3 HPSE2 HTRA1 IFT43 INPP5A INPP5B IRAG1 ITGB5 KCNK5 KIF26B LRCH1 LRP1 MACF1 MEF2D MLXIPL MPPED2 MRC2 MRGPRE MYO3B NCOR2 NFIB NOL4L NSD1 PDZRN4 PHACTR1 PLA2G4A PLCE1 PRDM16 PTK2B RABGAP1L RBM20 REV3L RNF213 RUNX1 SERPINA1 SLC24A3 SMG6 SNX24 SUGCT SUGP1 TBC1D16 TGFBR3 THADA TJP2 TMEM51 TSPAN12 YAP1 ZBTB4 ZEB2 ZMYND8 ZNF462
Column: 41588_2023_1538_MOESM3_ESM.xlsx-9-123_mig_variants-Unnamed_1
Caption: migraine, MA and MO, using datasets from Iceland (deCODE Genetics), Denmark (Copenhagen Hospital Biobank (CHB)**1**  Supplementary Tables 1–23

Genes (18): ANXA1 AP3D1 ARMH3 CTF1 GABRA2 OGA PCDH7 PER1 PTPRK QNG1 RBFOX1 RYR2 SCN1A SKAP1 SLC38A3 SPOCK1 TMEM182 TMEM74
Column: 41588_2023_1538_MOESM3_ESM.xlsx-11-Epilepsy_variants-Unnamed_5
Caption: migraine, MA and MO, using datasets from Iceland (deCODE Genetics), Denmark (Copenhagen Hospital Biobank (CHB)**1**  Supplementary Tables 1–23

Genes (34): ABO ARAP2 ASTN2 CACNA1A CFDP1 FGF6 FHL5 GJA1 GPR149 HORMAD2 HTRA1 IRAG1 KCNK5 LATS1 LRP1 LRRK2 MANEAL MEF2D MRPS6 NGF ONECUT2 PALMD PHACTR1 PLCE1 PPCS PRDM16 SCN11A SLC24A3 SUGCT TGFBR2 TGFBR3 TRPM8 TSPAN2 WDR12
Column: 41588_2023_1538_MOESM3_ESM.xlsx-13-Stratification_MA_MO-Unnamed_3; 41588_2023_1538_MOESM3_ESM.xlsx-14-Stratification_VD_MO-Unnamed_3
Caption: migraine, MA and MO, using datasets from Iceland (deCODE Genetics), Denmark (Copenhagen Hospital Biobank (CHB)**1**  Supplementary Tables 1–23

Genes (11): ABO CARF FHL5 HYDIN IRAG1 NGF PCMT1 PLCE1 PRRT2 SCN11A WDR12
Column: 41588_2023_1538_MOESM3_ESM.xlsx-16-coding-Unnamed_5
Caption: migraine, MA and MO, using datasets from Iceland (deCODE Genetics), Denmark (Copenhagen Hospital Biobank (CHB)**1**  Supplementary Tables 1–23

Genes (38): ABO ADAMTSL4 ASCC2 BCAR1 CARF CCDC30 CFDP1 ECM1 FAM117B FERRY3 FHL5 GINM1 ICA1L IRAG1 KATNA1 KCNE2 LATS1 LIF LRP1 LRP11 LRRK2 MEF2D MRPS6 NBEAL1 NUP43 PCMT1 PHACTR1 RNF141 SEC14L3 SLC24A3 SLC5A3 SUGCT TJP2 TMEM170A TSPAN2 UFL1 UQCR10 ZMYND12
Column: 41588_2023_1538_MOESM3_ESM.xlsx-17-eQTL-Unnamed_5
Caption: migraine, MA and MO, using datasets from Iceland (deCODE Genetics), Denmark (Copenhagen Hospital Biobank (CHB)**1**  Supplementary Tables 1–23

Genes (108): AATF AHR ARID1A ARID2 ARNT BMPR1A BRD2 BRD3 BRD4 CBFB CDK6 CDKN1B CDX2 CEBPB CLOCK CREBBP CTCF EHF ELF3 ERG ESRRA ETS1 ETV1 EZH2 FLI1 FOS FOSL1 FOSL2 FOXA2 FOXO1 GFI1 GFI1B HDAC2 HIF1A HNF1A HNF1B HNF4A HOXB13 HOXB8 IRF1 IRF2 JUNB JUND KLF5 KLF9 KMT2B KMT2D LMO2 MAML1 MED1 MED26 MGA MORC2 MTF2 MYB NCOR1 NELFCD NELFE NFKB1 NIPBL NKX2-1 NKX3-1 NOTCH1 NR1H2 NR3C1 NRF1 NRIP1 PHIP POU5F1 PPARG RBPJ RCOR1 RELA RNF2 RUNX1 SMAD3 SMARCA4 SMARCB1 SMARCC1 SMARCD3 SMC3 SNAI2 SOX2 SPDEF SPI1 SREBF2 SS18 STAT1 STAT3 SUPT5H TAF3 TCF3 TCF7L2 TEAD1 TEAD4 TFAP4 TP63 TRIM25 VDR YY1 YY1AP1 ZBTB48 ZEB1 ZNF143 ZNF257 ZNF467 ZNF554 ZSCAN22
Column: 41588_2023_1538_MOESM3_ESM.xlsx-21_Chr6_DNA_binding_proteins-Supplementary_Table_21_DNA_binding_proteins_at_chr6p21_2
Caption: migraine, MA and MO, using datasets from Iceland (deCODE Genetics), Denmark (Copenhagen Hospital Biobank (CHB)**1**  Supplementary Tables 1–23

Genes (8): ABO IRAG1 KCNK5 MEF2D NGF PPCS SCN11A SLC24A3
Column: 41588_2023_1538_MOESM3_ESM.xlsx-22_Pathways-Unnamed_14
Caption: migraine, MA and MO, using datasets from Iceland (deCODE Genetics), Denmark (Copenhagen Hospital Biobank (CHB)**1**  Supplementary Tables 1–23

Genes (9): CACNA1A KCNK5 LRP1 LRRK2 NGF PLCE1 PRRT2 SCN11A TRPM8
Column: 41588_2023_1538_MOESM3_ESM.xlsx-23_Drug-Genes-Supplementary_Table_23_Drug_gene_interactions_and_drug_targets
Caption: migraine, MA and MO, using datasets from Iceland (deCODE Genetics), Denmark (Copenhagen Hospital Biobank (CHB)**1**  Supplementary Tables 1–23

Genes (32): A3GALT2 ARAP2 ASTN2 CFDP1 FGF6 FHL5 GJA1 GPR149 HORMAD2 HTRA1 IRAG1 KCNK5 LATS1 LRP1 MANEAL MEF2D MRPS6 NGF ONECUT2 PHACTR1 PLCE1 PPCS PRDM16 PRRT2 SCN11A SLC24A3 SUGCT TGFBR2 TGFBR3 TRPM8 TSPAN2 WDR12
Column: 41588_2023_Article_1538.nxml--Nearest_genes
Caption: the United States (US; Intermountain Health18), Norway (the Hordaland Health Study (HUSK)19) and Finland (FinnGen**2**)  Variants identified in association with all migraine (M) or migraine proxy (BRH)PRDM16A3GALT2MANEALPPCSTGFBR3TSPAN2NGFADAMSTL4MEF2DWDR12TRPM8TGFBR2SCN11AGPR149ARAP2PHACTR1KCNK5FHL5GJA1LATS1SUGCTFXN/TJP2ASTN2PLCE1HTRA1MRVI1FGF6LRP1PRRT2CFDP1ONECUT2SLC24A3MRPS6HORMAD2

Paper: PMC10632135
